Paper: PMC13657315
Gene lists read by software from the paper's tables and supplementary files (Rummagene). Names were converted to human gene symbols, whatever the organism studied; row order is not kept.

Column: pone.0360439.s001.xlsx-1_norm-Probe_Name
Genes (764): AAAS AASS ACACA ACAD8 ACADM ACBD6 ACBD7 ACLY ACSL5 ACTB ACTL6A ACVR1 ADAM10 ADAM17 ADAM19 ADD1 ADH1C ADH4 ADH5 ADIPOR1 ADO AFP AGMAT AKR1A1 AKT1 AKT2 AKT3 ALDH7A1 ALDH9A1 AMD1 AMOT ANAPC1 ANAPC10 ANAPC7 APBB1IP APEX1 APLNR AQP8 ARAF ARHGAP10 ARHGEF9 ARID5B ASF1A ASMT ATF2 ATF3 ATF4 ATL1 ATM ATP6V1A ATP6V1B2 ATP6V1D ATP6V1F ATP6V1G1 BAMBI BATF BCAR1 BCAT2 BCCIP BCL2 BCL2L1 BCL2L11 BCL6 BECN1 BMAL1 BMP4 BMP5 BMP7 BMPR1A BMPR2 BOC BRD7 BRF2 BUB1 BUB1B BUB3 CAB39 CACNA2D2 CACYBP CADM1 CAMK1 CAP2 CAPZB CASP3 CASP9 CAV1 CBR4 CBX4 CBX6 CCDC88C CCNA2 CCNB1 CCNB2 CCNC CCR7 CCS CD2 CD274 CD34 CD44 CDC16 CDC20 CDC25A CDC6 CDH1 CDH11 CDH2 CDK5 CDK7 CDK8 CDKN1B CDON CDX2 CEBPB CER1 CHD3 CHEK1 CHEK2 CHMP2B CHMP4A CHORDC1 CHUK CKB CLTC CNTFR COL1A1 COL1A2 COL3A1 COL4A2 COL5A1 COL5A2 COL6A3 CORO1B CPEB2 CPT1A CPT2 CREBBP CRK CRKL CRYAB CSF1 CSK CSNK1A1 CSNK1G3 CSNK2A2 CSNK2B CTBP1 CTCF CTNNA1 CTNNB1 CTNND1 CTNND2 CUL1 DAB2 DCN DDIT3 DGKK DIABLO DKK1 DLD DLG3 DLK1 DLL1 DLX5 DMD DNMT1 DNMT3A DNMT3B DNMT3L DPPA3 DPPA4 DPPA5 DUSP6 DUSP7 DVL2 DVL3 DYNC1H1 DYNLL1 DYNLL2 E2F4 E2F5 ECI1 EEF1A1 EFNA1 EGLN1 EGLN2 EHBP1L1 EHMT1 EHMT2 EIF2S1 EIF4E EIF4E2 EIF4G1 ELOVL1 ELOVL5 ELOVL6 ENAH ENO2 ENOPH1 EOMES EP300 EPAS1 EPB41L5 EPCAM ERCC3 ESRRB ETS1 EXT1 F11R FBN2 FBXO5 FBXW11 FER FGA FGB FGF2 FGF4 FGF7 FGFR2 FGG FKBP6 FLII FLNB FLNC FMOD FN1 FNTA FOS FOSB FOSL2 FOXA1 FOXA2 FOXD3 FOXF1 FYN FZD1 FZD4 FZD7 FZD9 FZR1 G6PC3 G6PD GABARAP GABARAPL2 GADD45A GAPDH GAS1 GATA3 GATA4 GATA6 GBX2 GCAT GCDH GCM1 GDF3 GDF6 GFAP GIT1 GJA1 GLI3 GLS GLS2 GLUL GNA12 GNB1 GNB2 GNMT GOT2 GRAMD1B GRB10 GRB2 GSC GSK3A GSTZ1 HAND1 HAND2 HDAC1 HDAC10 HDAC2 HDAC3 HDAC6 HEG1 HEY1 HEYL HLCS HMGA1 HMGB1 HOXA3 HOXB2 HOXB3 HOXB4 HOXC8 HPD HRAS HSD17B12 ID2 ID4 IDO1 IFNAR1 IFNGR1 IFNGR2 IFT140 IGFBP3 IKBKG IL15 IL4R IL6ST ILK INO80 INS IRAK1 ISL1 ITGA2B ITGA5 ITGB1 ITGB3 IVD JAK1 JAK2 JARID2 JUN JUNB JUND JUP KDM1A KIF11 KIF23 KIFC3 KITLG KLF2 KLF4 KLF5 KPNA4 KPNB1 KRAS LAMB1 LAMC1 LAMP1 LAMTOR1 LDB1 LEF1 LEFTY2 LEO1 LEPR LHX1 LIF LIFR LIMD1 LIN28A LIN9 LOX LUM MAD2L2 MAF MAFA MAFF MAGI2 MAP1LC3A MAP1LC3B MAP2 MAP2K1 MAP2K4 MAP3K12 MAP3K7 MAP4K3 MAP4K4 MAPK1 MAPK10 MAPK11 MAPK14 MAPK3 MAPK7 MAPK8 MAPK9 MAPKAP1 MAPKAPK2 MAPKAPK5 MARK3 MAT1A MCEE MCM3 MCM6 MDH1 MDK MECP2 MEF2A MEIS1 MEOX1 MESP1 MFAP5 MGRN1 MIER1 MINK1 MIXL1 MMP1 MMP14 MMP2 MORF4L1 MOV10L1 MSX2 MT3 MTF1 MTMR4 MYC MYH7 MYL2 NANOG NAV1 NCAM1 NCOR1 NDUFAB1 NDUFS2 NEDD8 NES NEUROG1 NEUROG3 NF2 NFATC3 NFATC4 NFE2L1 NFE2L2 NFKB2 NFYA NID2 NIPBL NISCH NKX2-5 NLK NLN NNMT NODAL NOG NPHP1 NR0B1 NR2F2 NR5A2 NRAS NRBF2 NRF1 NRL NSFL1C NTRK2 NUDC NUP133 NUP98 OAT ODAM OGT OMA1 ORC3 OTX2 OXSM PAFAH1B1 PAH PAN2 PARD3 PARK7 PARP1 PAXIP1 PCCA PCCB PCGF6 PCNA PDCD10 PDE7A PDGFRA PDGFRB PDHB PDPK1 PFKFB1 PFN1 PGAM2 PGK1 PGM1 PHF1 PHF14 PHF2 PIAS1 PIAS2 PIK3CA PIK3CB PIK3CD PIK3R1 PIK3R3 PIK3R4 PIM1 PITX2 PKD2 PLCG1 PLCG2 PMP22 POLR1B POLR1C POLR2D POSTN POU5F1 PPARD PPARG PPARGC1A PPIA PPM1A PPP1CA PPP1CB PPP1CC PPP2CA PPP2R1A PPP2R1B PPP2R2A PPP2R2C PPP2R2D PPP2R5B PPP2R5C PPP2R5E PPP3CB PPP3R1 PPP5C PPT1 PPT2 PRAP1 PRDM14 PRDX3 PRKAB1 PRKAG1 PRKAG2 PRKAR1A PRKCA PRKCH PRKCI PRKCQ PSENEN PSMB5 PTEN PTK2 PTPN1 PTPN11 PTPN13 PTPN2 PTPN6 PTPRC PYCR1 PYCR2 RAC1 RAC2 RAD1 RAD9A RAE1 RAF1 RALA RANBP2 RAP1A RAP1B RAPGEF2 RAPGEF3 RAPGEF4 RARB RASA1 RASGRP1 RASGRP2 RASIP1 RB1CC1 RBBP4 RBL2 RBM14 RBM3 RELA REST RGN RGS4 RHEB RHOA RHOB RHOC RIMKLA RIMKLB RNF111 RNF2 RNF4 RNF8 ROCK1 ROCK2 ROR2 RPL13A RPLP0 RPS6KA2 RPS6KA3 RPS6KB1 RRAGC RRAS2 RWDD1 SALL4 SAV1 SCD SCLY SDC2 SDCBP SDSL SEC13 SEH1L SETD2 SF3B1 SFN SFPQ SGCG SHC1 SIRT1 SIRT2 SIX2 SKI SKIC8 SKP1 SKP2 SLC25A11 SLC25A13 SLC25A4 SLC3A2 SLC44A1 SLC7A5 SLIT2 SLIT3 SMAD2 SMAD3 SMAD4 SMAD9 SMARCAD1 SNAI1 SNAI2 SOCS1 SOCS2 SOCS3 SOCS5 SOCS6 SOD2 SON SORBS1 SOS1 SOX17 SOX2 SP1 SPARC SPAST SPOPL SRC SRF SST ST3GAL6 STAG1 STAM STAM2 STAR STAT1 STAT3 STMN4 STRAP STUB1 STX17 SUV39H2 SYK SYNPO2 TAB2 TACC3 TAF5 TANK TBCE TBK1 TBL1X TBP TBX3 TDO2 TEAD1 TEAD2 TEAD3 TERT TET1 TET2 TF TFCP2L1 TFDP2 TFPI TFRC TGFB1 TGFB2 TGFB3 TGFBI TGFBR3 TGIF2 TGM2 TH THY1 TIMP3 TJP1 TLE3 TLN1 TM4SF1 TNFAIP3 TNNT2 TNRC6A TOMM20 TOR1A TP53 TRIM33 TSC22D1 TSG101 TTC14 TTK TUBA1C TUBA3C TUBA4A TUBB TUBB2A TXN2 TYK2 UBAP1 UBE2C UBE2D1 UBE2D3 UBE2M UBQLN1 USP21 USP7 UTF1 VCP VDAC1 VDAC2 VDAC3 VEGFA VEGFC VHL VIM VPS29 VTN VWF WAS WDR19 WDR5 WDR70 WDTC1 WNT10B WNT11 WNT3 WNT3A WNT4 WNT5A WNT6 WWTR1 XPO1 YAP1 YBX1 YJU2B YWHAB YWHAE YWHAG YWHAH YWHAQ YWHAZ YY1 ZBTB16 ZFHX3 ZFP3 ZFP42 ZIC2 ZIC3 ZNF304 ZNF622 ZNF750

Column: pone.0360439.s002.csv--Probe_Name
Genes (767): ABCF1 ACE ACKR2 ACKR3 ACKR4 ACOX1 ACSL1 ACSL3 ACSL4 ACVR1 ADAR ADGRE5 ADGRG3 ADORA2A AGT AHR AIF1 AIM2 AKT1 AKT2 AKT3 ALAS1 ALOX12 ALOX15 ALOX5 ALOX5AP ALPK1 ALPL ANPEP AP1G1 AP1M1 AP1S2 APBB1IP APEX1 APOBEC3G APOL6 APP ARRB2 ATF2 ATF4 ATF6 ATG10 ATG12 ATG13 ATG3 ATG4A ATG7 ATM ATP6AP2 ATP6V0D1 ATP6V1B2 BATF BCL2 BCL2L1 BCL3 BCL6 BCR BDKRB1 BDKRB2 BECN1 BLK BNIP3 BPI BST2 C1QBP C2 C3 C3AR1 C5 C5AR1 CALM1 CAP1 CARD11 CARD16 CASP1 CASP10 CASP3 CASP4 CASP5 CASP8 CBFB CBL CBLB CCL1 CCL11 CCL13 CCL14 CCL15 CCL16 CCL17 CCL18 CCL19 CCL2 CCL20 CCL21 CCL22 CCL23 CCL24 CCL25 CCL26 CCL27 CCL28 CCL5 CCL7 CCL8 CCNC CCR1 CCR10 CCR2 CCR3 CCR4 CCR5 CCR6 CCR7 CCR8 CCR9 CCRL2 CD14 CD163 CD19 CD1E CD2 CD209 CD22 CD244 CD247 CD27 CD274 CD276 CD28 CD36 CD38 CD3D CD3E CD3G CD4 CD40 CD40LG CD44 CD59 CD6 CD68 CD69 CD70 CD79A CD79B CD80 CD81 CD84 CD86 CD8A CD8B CDH1 CDK4 CEACAM3 CEBPB CFLAR CGAS CHUK CPA3 CR1 CREBBP CRK CRP CSF1 CSF1R CSF2 CSF2RA CSF2RB CSF3 CSF3R CTLA4 CTSA CTSG CTSL CTSS CTSW CTSZ CUL1 CX3CL1 CX3CR1 CXCL1 CXCL10 CXCL11 CXCL12 CXCL13 CXCL14 CXCL16 CXCL17 CXCL2 CXCL3 CXCL5 CXCL6 CXCL8 CXCL9 CXCR1 CXCR2 CXCR3 CXCR4 CXCR5 CXCR6 CYP2E1 CYSTM1 DDAH2 DDIT3 DDOST DDX5 DEFA4 DERL1 DHX58 DIABLO DNAJA2 DNAJC10 DTX3L DYSF EBI3 EGLN1 EIF2AK2 EIF2AK3 EIF3F ELANE ENTPD1 EOMES EPHX2 ERN1 ETS1 EVL F5 FAS FASLG FBXO6 FCAR FCGR2A FCGRT FCRL2 FCRL4 FGR FOS FOXO1 FOXP3 FPR1 FPR2 FURIN FYN GAB2 GADD45B GATA3 GBA1 GBP1 GBP2 GBP4 GBP5 GCA GK GLA GLB1 GNLY GNS GPX7 GSK3B GSTM4 GUCY1A1 GUCY1B1 GUSB GZMA GZMB GZMH HAMP HAVCR2 HCK HCST HDC HERC5 HK3 HLA-A HLA-B HLA-C HLA-DMA HLA-DMB HLA-DOB HLA-DPA1 HLA-DPB1 HLA-DQA1 HLA-DQB1 HLA-DRA HLA-E HLX HMGB1 HMOX1 HPGD HPRT1 HSD11B1 HSP90AA1 HSP90AB1 HSP90B1 ICAM3 ICOS ICOSLG IDO1 IFI16 IFI27 IFI35 IFI44 IFI6 IFIH1 IFIT1 IFIT2 IFIT3 IFITM1 IFITM2 IFITM3 IFNA2 IFNA5 IFNA6 IFNA8 IFNAR1 IFNAR2 IFNB1 IFNG IFNGR2 IFNK IFNL1 IFNL4 IFNLR1 IFNW1 IGFBP7 IKBKB IKBKE IKBKG IL10 IL10RA IL10RB IL11 IL11RA IL12A IL12B IL12RB1 IL12RB2 IL13 IL13RA1 IL13RA2 IL15 IL15RA IL16 IL17A IL17B IL17C IL17D IL17F IL17RA IL17RB IL17RC IL17RD IL17RE IL18 IL18BP IL18R1 IL18RAP IL19 IL1A IL1B IL1R1 IL1R2 IL1RAP IL1RAPL1 IL1RAPL2 IL1RN IL2 IL20 IL20RA IL20RB IL21 IL21R IL22 IL22RA1 IL22RA2 IL23A IL23R IL24 IL25 IL26 IL27 IL27RA IL2RA IL2RB IL2RG IL3 IL31 IL31RA IL32 IL33 IL33R IL34 IL36A IL36B IL36G IL36R IL36RN IL37 IL38 IL3RA IL4 IL4R IL5 IL5RA IL6 IL6R IL6ST IL7 IL7R IL9 IL9R IRAK1 IRAK3 IRAK4 IRF1 IRF3 IRF4 IRF7 IRF9 ISG15 ITGAE ITGAL ITGAM ITGAX ITGB2 ITGB7 ITK ITLN1 ITPR3 JAK1 JAK2 JAK3 JAML JUN JUNB KDM6B KIR2DL1 KIR2DL3 KLRB1 KLRC1 KLRD1 KLRK1 KPNB1 KRAS LAG3 LAMP1 LAMP2 LAMP3 LANCL1 LAT LAT2 LCK LCN2 LCP1 LCP2 LDHB LEF1 LGALS3 LIF LILRA3 LILRA5 LILRA6 LILRB2 LIMK2 LITAF LRG1 LRRK2 LTA4H LTB LTBR LTC4S LTF LYN MAF MAFB MAP1LC3A MAP2K2 MAP2K3 MAP2K4 MAP2K7 MAP3K1 MAP3K3 MAP3K5 MAP3K7 MAP3K8 MAPK1 MAPK13 MAPK14 MAPK8 MAPK9 MAPKAPK2 MARCKS MARCO MAVS MCL1 MDFIC MEFV MGAM MIF MKNK1 MLKL MME MRC1 MRPS7 MS4A1 MS4A2 MS4A4A MS4A7 MSRA MT2A MTOR MVP MX1 MYC MYD88 NAE1 NAMPT NCF1 NCF2 NCF4 NCR1 NCR3 NDUFS8 NEO1 NEU1 NFAT5 NFATC1 NFATC2 NFATC3 NFATC4 NFE2L2 NFKB1 NFKB2 NGLY1 NKG7 NLRC4 NLRC5 NLRP1 NLRP3 NMT1 NOD2 NOS2 NOTCH1 NOX1 NPC2 NRAS NRDE2 NT5E NTNG2 OAS1 OAS2 OAS3 OASL OAZ1 OS9 OSM P2RX7 PAK1 PANX1 PARP1 PARP9 PDCD1 PDCD1LG2 PDHB PECAM1 PELI1 PELI2 PFKFB3 PGK1 PIK3C3 PIK3CA PIK3CB PIK3CD PIK3CG PIK3R3 PIK3R4 PIK3R5 PIK3R6 PLAT PLAU PLAUR PLCG1 PLCG2 PLEK PLEKHA1 PLG PLIN4 PNOC PPIA PRCP PRDM1 PRF1 PRKCA PRKCD PRKCQ PRKCSH PSAP PSEN1 PSMB10 PSMB8 PSMB9 PSTPIP1 PTGER2 PTGER4 PTGS2 PTK2B PTPN4 PTPN6 PTPRC PXN PYCARD RAB31 RAB5C RAB7A RAC2 RACK1 RAF1 RASGRP1 RASGRP4 RB1CC1 RBCK1 RBPJ REL RELA RELB RGMA RHOG RIGI RIPK1 RIPK2 RIPK3 RNASEL RNF114 RNF135 RNF31 RPS6KA1 RPS6KA3 RPS6KB1 RSAD2 RUNX3 S100A12 SAMHD1 SCARB2 SDHA SELE SELENOS SELL SEM1 SERPINA1 SH2D1A SIGIRR SIGLEC5 SIRPA SLC11A1 SLC2A3 SMAD3 SMAD4 SMAD5 SOCS1 SOCS3 SOD1 SOD2 SORT1 SP1 SP100 SPI1 SPIB SSR1 STAT1 STAT2 STAT3 STAT4 STAT5A STAT5B STAT6 STING1 STK11IP STRAP STT3B SUGT1 SYK TAB1 TAB2 TANK TAP1 TAP2 TBK1 TBP TBX21 TBXAS1 TCF7 TCIRG1 TCL1A TCN2 TGFB1 TGFB2 TGFB3 TGFBR2 THBS1 THOP1 TIFA TIGIT TIMP2 TLN1 TLR1 TLR2 TLR3 TLR4 TLR5 TLR6 TLR7 TLR8 TLR9 TMEM140 TMPRSS2 TNF TNFRSF10B TNFRSF17 TNFRSF18 TNFRSF1A TNFRSF25 TNFRSF4 TNFRSF9 TNFSF10 TNFSF13B TNFSF18 TNFSF4 TNFSF9 TOLLIP TPP1 TRAF2 TRAF3 TRAF6 TRAM1 TRAT1 TRIM21 TRIM22 TRIM25 TRIM33 TRIM5 TRIM56 TRIM6 TXK TXN TXNIP TYK2 TYROBP UBA52 UBE2L6 UBE2N ULK1 ULK2 VAMP3 VCAM1 VEGFA VRK3 VSIR VWF WAS WIPI1 XAF1 XBP1 XCR1 YWHAQ ZAP70 ZBP1
